Paper: PMC7918854
Source: Rummagene, which extracts columns of genes from supplementary tables. Genes are given as human symbols even where the study used another organism, and not in the table's order.

Column: children-08-00140.nxml--Cytokine
Caption: A correlation matrix (**Table 5**)  Correlation (Spearman Rho) matrix between cytokines investigated in the present studyIL-2IL-4IL-6IL-10IL-12IL-13IL-17AIFN-γTNF-αG-CSFTGFβ-1
Genes (7): IL4 IL10 IL17A IL5 IL2 IL13 IL6

Column: children-08-00140.nxml--Cytokines
Caption: A correlation matrix (**Table 5**)  Correlation (Spearman Rho) matrix between cytokines investigated in the present studyIL-2IL-4IL-6IL-10IL-12IL-13IL-17AIFN-γTNF-αG-CSFTGFβ-1
Genes (6): IL2 IL13 IL4 IL6 IL17A IL10
